Paper: PMC9896980 (part 3 of 3)
Gene lists read by software from the paper's tables and supplementary files (Rummagene). Names were converted to human gene symbols, whatever the organism studied; row order is not kept.

Column: DataSheet_11.xlsx-S11_limma_svreVSmodmld2_200622-ENSEMBL_gene_ID
Caption: cases. Complete lists of differentially expressed genes are provided in Supplementary Datasheets S9 - **S11**  limma_svreVSmodmld2_200622.txt  Click here for additional data file
Genes (1441): A3GALT2, ABCA13, ABCB1, ABCC11, ABCC3, ABCC4, ABCD2, ABHD5, ABI3, ABLIM2, ABLIM3, ACCSL, ACE, ACHE, ACKR1, ACOX1, ACSL1, ACSS3, ADAM23, ADAM32, ADAM9, ADAMTS1, ADAMTS10, ADAMTS2, ADAMTS3, ADCY6, ADGRB2, ADGRD1, ADGRE2, ADGRG1, ADGRG3, ADGRG5, ADGRL1, ADIPOR1, ADM, AFF2, AGAP1, AGFG1, AGFG2, AGRN, AHSP, AJAP1, AJM1, AK5, AKAP19, AKAP5, ALAS2, ALDH1A2, ALDH1L2, ALOX12, ALOX15, ALOX15B, ALOX5, ALOX5AP, ALPK1, ALPL, ALS2CL, AMFR, AMIGO1, AMOT, AMOTL1, AMPH, ANK1, ANKRD22, ANKRD33B, ANKRD34B, ANKRD9, ANLN, ANO10, ANO9, ANOS1, ANTXRL, ANXA3, AOC1, AP3B2, APBA1, APBB1, APMAP, APOL3, APP, AQP1, AQP10, AQP9, ARFGEF3, ARG1, ARG2, ARHGAP24, ARHGAP29, ARHGAP6, ARHGEF10L, ARHGEF12, ARHGEF17, ARHGEF37, ARHGEF40, ARK2C, ARL4A, ARL4C, ARMC12, ART4, ARVCF, ASAP2, ASPH, ASPM, ATP10A, ATP2C2, ATP8B4, ATP9A, AUNIP, AURKB, AUTS2, AXIN2, AXL, AZU1, B3GAT1, B3GNT5, B4GALT5, BAMBI, BASP1, BBOF1, BCAS4, BCAT1, BCL11B, BCL2L1, BCL2L15, BCL6, BCL9L, BEND2, BEND7, BEX1, BEX3, BHLHA15, BICDL1, BIN1, BIRC5, BLVRB, BMP2, BMP6, BMX, BNC2, BNIP3L, BPGM, BPI, BTBD19, BTNL3, BUB1, BUB1B, C14orf132, C1orf116, C1orf198, C1orf21, C1orf226, C4BPA, C4orf50, C8orf88, CA1, CA12, CA2, CA4, CACNA1D, CACNA1E, CACNA1H, CACNA2D2, CALD1, CAMK4, CAMKK1, CAMKK2, CAMP, CAPN11, CAPN13, CARD11, CARMIL3, CARNS1, CASTOR2, CATSPERB, CAV1, CAV2, CAVIN2, CBS, CC2D2B, CCDC125, CCDC85C, CCL2, CCL8, CCNA1, CCNB2, CCNJL, CCR3, CCR5, CCR7, CD151, CD160, CD163, CD163L1, CD177, CD2, CD24, CD247, CD28, CD300E, CD3D, CD3E, CD3G, CD4, CD40LG, CD5, CD55, CD59, CD6, CD63, CD7, CD8A, CD8B, CD9, CD96, CDA, CDC20, CDC25A, CDC25C, CDC34, CDC42BPA, CDC45, CDC6, CDCA2, CDCA3, CDCA5, CDH1, CDH6, CDHR3, CDK1, CDK18, CDKN1C, CDKN2C, CDKN2D, CEACAM1, CEACAM4, CEACAM6, CEACAM8, CEBPD, CEBPE, CENPA, CENPF, CEP126, CEP55, CEP78, CERCAM, CETP, CFAP298-TCP10L, CFAP45, CFAP54, CFAP77, CFH, CHIT1, CHPT1, CHRNA2, CHST12, CHST8, CIMAP2, CIT, CITED4, CKAP2L, CKAP4, CLDN9, CLEC10A, CLEC12A, CLEC12B, CLEC1B, CLEC2L, CLEC4D, CLEC4E, CLEC4F, CLEC5A, CLIC2, CLIC3, CLIC5, CLTCL1, CLU, CMBL, CMKLR1, CMPK2, CMTM2, CMTM4, CMTM5, CNN1, CNR1, CNTNAP3, CNTNAP3B, COL10A1, COL13A1, COL17A1, COL6A2, COL6A3, COL7A1, COL9A2, COLGALT2, COLQ, CORIN, COX6B2, CPD, CPEB4, CPNE2, CPNE3, CR1, CR1L, CRACD, CRACR2B, CREB3L1, CREB5, CREG1, CRISP2, CRISP3, CRISPLD2, CRTAM, CSF1R, CSF2RA, CSGALNACT1, CSGALNACT2, CST7, CSTA, CTDSPL, CTNNAL1, CTSG, CTSW, CTTN, CUX2, CX3CR1, CXCR5, CXCR6, CYBRD1, CYGB, CYP19A1, CYP26C1, CYP2S1, CYP2U1, CYP4F22, CYSLTR2, CYSTM1, CYYR1, DAAM2, DACH1, DAGLA, DAPK2, DCAF12, DDIAS, DDX60, DEFA3, DEFA4, DEGS2, DENND11, DENND2C, DEPDC1, DEPDC1B, DEPP1, DGAT2, DGKH, DGKK, DHCR7, DHRS3, DHX58, DIAPH3, DIP2C, DIPK1B, DLG3, DLG5, DLGAP5, DLL1, DMTN, DNAAF11, DNAH10, DNAH7, DNAJC3, DNAJC6, DOC2B, DOK3, DOK6, DPY19L3, DRAM1, DRC2, DSC2, DTHD1, DTX3, DUSP1, DYNC1I1, DYNLT5, DYRK2, DYRK3, DYSF, DZIP1L, E2F1, E2F3, E2F7, E2F8, ECHDC3, EDAR, EDARADD, EEIG1, EFCAB12, EFHC2, EGF, EGFL7, EHD2, EHD3, EIF2AK1, ELANE, ELL2, ELOVL7, EMB, EMID1, EMILIN1, ENPP5, ENTPD1, ENTPD2, ENTPD7, EOMES, EPAS1, EPB41L4A, EPB42, EPCAM, EPHA2, EPHB2, EPHX2, ERBB2, ERFE, ERG, ERGIC1, ERICH3, ERLIN1, ESAM, ESPL1, ESPN, ETS2, EVL, EXOC3L1, EXT1, F12, F13A1, F5, FAAH2, FABP2, FAM151B, FAM169A, FAR2, FASLG, FAT1, FAT4, FAXDC2, FBN1, FBN2, FBXL13, FBXO9, FCAR, FCER1A, FCGBP, FCGR1A, FCMR, FCRL3, FCRL6, FECH, FGD4, FGF13, FGF2, FGFBP2, FHDC1, FHL1, FHL2, FIGN, FKBP5, FKBP9, FLOT1, FLOT2, FLT1, FLT3, FLT4, FMNL3, FN1, FOLR3, FOXC1, FOXM1, FOXO3, FPR3, FRMD4A, FRMPD3, FSTL1, FSTL3, FSTL4, FTH1, FURIN, FUT7, FZD9, GABARAPL2, GABRR2, GADD45A, GADD45G, GALNT14, GARIN1A, GAS2L1, GAS7, GATA1, GATA3, GBE1, GCA, GCLM, GCNT4, GDE1, GFOD2, GGH, GGT5, GIMAP5, GJB6, GLDC, GLDN, GLIS2, GLRX5, GLT1D1, GMPR, GNAQ, GNAZ, GNG11, GNLY, GOLGA7B, GP1BA, GP6, GP9, GPA33, GPR141, GPR15, GPR153, GPR160, GPR174, GPR18, GPR20, GPR27, GPR68, GPR84, GPRC5D, GPSM2, GPX1, GRB10, GRIK4, GRIN3A, GRINA, GSN, GSTM5, GTSE1, GUCY1B1, GYG1, GYPA, GYPB, GYPC, GZMA, GZMB, GZMH, GZMK, GZMM, H1-5, H2AC11, H2AC12, H2AC13, H2AC14, H2AC4, H2BC11, H2BC13, H2BC14, H2BC17, H2BC3, H3C12, H3C2, H3C3, H3C8, H4C13, H4C3, HAPLN3, HASPIN, HBA1, HBB, HBD, HBQ1, HDC, HDGF, HEATR9, HEG1, HEPACAM2, HERC5, HERC6, HES4, HESX1, HGF, HIVEP3, HJURP, HK3, HLA-DPA1, HLA-DPB1, HLA-DQA2, HLA-DRB1, HLA-DRB5, HLX, HMBS, HMGB2, HMGB3, HP, HPCAL4, HPGD, HPN, HRH2, HROB, HSPA1A, HSPA4L, HTRA3, HYCC2, ICA1, ICOS, IER3, IFI27, IFI44, IFI44L, IFIT1, IFIT1B, IFIT2, IFITM2, IGF1, IGF1R, IGF2BP2, IGFBP2, IGFBP3, IGFBP4, IGSF9B, IKZF2, IKZF3, IL12RB2, IL18R1, IL18RAP, IL1R1, IL1R2, IL21R, IL2RB, IL33R, IL4I1, IL4R, IL7R, IMPA2, INAVA, INHBA, INHBB, INPP4B, INSC, INSL3, INSR, IQGAP3, IQSEC3, IRAK3, IRF2BPL, IRS2, ISG15, ITGA2B, ITGA7, ITGA9, ITGAM, ITGB3, ITGB4, ITGB5, ITK, ITPKC, JAG1, JAKMIP2, JAM3, JCHAIN, JDP2, JUP, KANK2, KAZN, KBTBD6, KBTBD7, KCNE1, KCNG2, KCNH2, KCNH3, KCNJ15, KCNJ2, KCNK5, KCNMA1, KCNN3, KEL, KIAA0825, KIAA1671, KIF11, KIF14, KIF18B, KIF19, KIF1B, KIF20A, KIF21A, KIF26A, KIF26B, KIF27, KIF2C, KIF3C, KIF4A, KIFC1, KIR2DL1, KIR2DS4, KIR3DL1, KIR3DL2, KL, KLF1, KLF12, KLF14, KLF5, KLF7, KLHDC7B, KLHDC8A, KLHL2, KLHL29, KLHL3, KLHL8, KLRB1, KLRC1, KLRC2, KLRC3, KLRC4, KLRD1, KLRF1, KLRG1, KLRK1, KREMEN1, KRT1, KRT72, KRT73, LAG3, LAMA2, LAMC1, LAMP3, LAPTM4B, LAT, LCK, LCN2, LDHA, LEF1, LGALS2, LGALS3BP, LGALS9B, LGALSL, LGR6, LHFPL6, LHX1, LHX4, LIF, LILRA4, LILRA5, LIMK2, LIN7A, LINGO2, LIPH, LIPN, LLGL2, LMTK1, LOC102723475, LOC102724560, LOX, LOXHD1, LOXL1, LPL, LRATD2, LRFN3, LRG1, LRRC70, LRRN1, LRRN3, LSMEM1, LTA4H, LTBP1, LTF, LY6E, LY6G6F, LY9, LYNX1, M1AP, MAB21L3, MACIR, MACROH2A2, MAF, MAFG, MAGEE1, MAK, MAN1A1, MAN1C1, MAN2A2, MANSC1, MAOA, MAOB, MAP1A, MAP1B, MAP2K3, MAP3K15, MAPK14, MAPKAPK2, MAPRE3, MARCHF2, MARCHF8, MATK, MBOAT2, MCEMP1, MCF2L2, MCM10, MCOLN2, MCTP2, MCU, MED12L, MEGF9, METTL9, MFAP3L, MFSD2B, MGAM, MGAM2, MGLL, MICALL2, MID2, MIMS2, MISP3, MKI67, MKNK1, MLNR, MMP1, MMP25, MMP8, MMP9, MMRN1, MPIG6B, MPL, MPO, MPP1, MRAS, MROH6, MS4A3, MSRB1, MSRB3, MTARC1, MTURN, MTX1, MX1, MXI1, MYADM, MYB, MYBL1, MYBL2, MYBPC3, MYCL, MYL9, MYLK, MYO10, MYO1B, MYO6, MYO7B, MYOM2, MZB1, NATD1, NAV2, NCALD, NCAM1, NCAPG, NCF4, NCR3, NECAB1, NECTIN2, NECTIN3, NEDD4L, NELL2, NEURL1, NFATC2, NFE2, NFIB, NFIL3, NFKBIA, NIBAN1, NKD1, NLRC3, NLRC4, NMNAT2, NMT2, NMUR1, NNMT, NOCT, NOG, NOS1AP, NQO2, NR2E1, NR3C2, NR4A1, NR6A1, NRGN, NRP1, NSG1, NSG2, NSMF, NSUN7, NT5DC2, NT5M, NTN4, NTSR1, NUAK1, NWD1, NXF3, OAS1, OAS2, OAS3, OAZ1, OIT3, OLAH, OLFM1, OLFM2, OLFM4, OLFML2A, OLR1, OMG, OPLAH, OR2B6, OR2W3, OR6K3, OR6N1, OR6N2, ORM1, ORM2, OSBP2, OSM, OTOF, OTUD7A, OTX1, P2RX1, P2RY10, P2RY6, P4HA2, PACSIN1, PADI2, PADI4, PANX2, PAQR9, PARD3, PARP15, PBX1, PCBP3, PCNX2, PCOLCE2, PCSK6, PCSK9, PCYT1B, PDE2A, PDE3A, PDE5A, PDE6H, PDE9A, PDGFC, PDGFD, PDGFRB, PDLIM1, PDZD4, PDZD8, PDZK1IP1, PEAR1, PECR, PF4, PFKFB2, PFKFB3, PGD, PGLYRP1, PGRMC1, PGS1, PHACTR3, PHC2, PHF24, PHLDB2, PHLPP1, PHTF1, PI3, PID1, PINK1, PIP4P2, PIP5K1B, PIWIL4, PKD1L3, PKHD1L1, PKMYT1, PKP2, PLA2G7, PLAAT4, PLAU, PLB1, PLBD1, PLCG1, PLCH1, PLCH2, PLCXD2, PLD1, PLD4, PLEK2, PLEKHA1, PLEKHB1, PLEKHF1, PLIN4, PLIN5, PLOD2, PLPP3, PLPPR3, PLXDC1, PLXNA2, PLXNB3, PLXNC1, PNMA3, PNPLA1, PNPLA2, PNPT1, PODN, POLQ, PPARG, PPBP, PPM1H, PPM1K, PPP1R3B, PPP2R2B, PRDM5, PRDX2, PRDX5, PRF1, PRKAR2B, PRKCH, PRKCQ, PRKG1, PRLR, PROK2, PROM1, PROS1, PRR5L, PRRT4, PRSS23, PRTFDC1, PRTN3, PRUNE2, PSTPIP2, PTCH1, PTCRA, PTGDR, PTGDR2, PTGDS, PTGES, PTGFR, PTGS1, PTH2R, PTMS, PTPRF, PTPRM, PTPRN, PTX3, PXYLP1, PYCR1, PYGL, PYHIN1, QPCT, R3HDM4, RAB13, RAB19, RAB2B, RAB31, RAB32, RAB36, RAB6B, RALB, RALGAPA2, RAP1GAP, RASGRF2, RASGRP1, RASL11A, REPS2, RETN, RFLNB, RFX2, RGL4, RGS12, RGS16, RGS18, RGS6, RHAG, RHCE, RHD, RHOBTB1, RILPL1, RIOK3, RIPOR3, RLN3, RNASE1, RNASE2, RNASE3, RNF10, RNF11, RNF125, RNF144B, RNF182, RNF208, RNF24, ROPN1L, RORA, RORC, RPH3A, RRAGD, RRM2, RSAD2, RSPH14, RSU1, RTL6, RTN2, RTN3, RTP4, RUFY4, RUNDC3A, RUNX3, S100A11, S100A12, S100A8, S100A9, S100P, S1PR2, S1PR5, SACK1A, SAMD14, SAMD3, SAMD4A, SAMSN1, SAP30, SAPCD2, SARDH, SASH1, SBK1, SCD, SCD5, SCN1B, SCN5A, SCN9A, SCRG1, SDC1, SDC3, SDC4, SDK1, SEC14L5, SELENBP1, SELENOP, SELP, SEMA4A, SEMA4C, SEMA6A, SEMA6B, SEPTIN5, SERINC2, SERPINB1, SERPINB10, SERPINE1, SEZ6L, SGMS2, SGSM1, SH2D1A, SH2D1B, SH2D2A, SH2D4A, SH3BGRL2, SH3PXD2B, SH3TC2, SHCBP1, SHROOM2, SHROOM4, SIAH2, SIDT1, SIGIRR, SIGLEC1, SIPA1L2, SIRPA, SIRPG, SKA1, SKAP1, SLC11A1, SLC18A2, SLC1A3, SLC1A7, SLC22A14, SLC22A15, SLC22A16, SLC22A4, SLC24A3, SLC25A37, SLC26A8, SLC27A2, SLC28A3, SLC2A14, SLC2A3, SLC2A4, SLC2A5, SLC30A4, SLC35F3, SLC37A3, SLC40A1, SLC49A4, SLC4A1, SLC4A10, SLC4A4, SLC51A, SLC5A9, SLC6A19, SLC6A9, SLC7A11, SLC8A1, SLC8A3, SLC9A4, SLC9D1, SLCO4A1, SLCO4C1, SLFN12L, SLFN14, SLFN5, SLPI, SMAP2, SMARCD3, SMIM1, SMIM24, SMIM3, SMIM5, SMOX, SNED1, SNX3, SOCS3, SOCS5, SORBS3, SORCS2, SORL1, SORT1, SOS2, SOX13, SOX6, SPARC, SPATC1, SPATS2L, SPC24, SPC25, SPEF2, SPINK8, SPNS2, SPOCD1, SPOCK2, SPON1, SPON2, SPRY3, SPTA1, SPTB, SPX, SRCIN1, SRGAP1, SRGN, SRPK1, ST3GAL5, ST6GALNAC3, ST6GALNAC6, ST8SIA1, ST8SIA5, STAB2, STAT4, STOM, STON2, STOX2, STRADB, STXBP5, SUCNR1, SULT1B1, SUSD4, SYN2, SYTL2, SYTL4, TACSTD2, TAGLN2, TAL1, TALDO1, TARM1, TBC1D4, TBC1D8, TBX21, TBXA2R, TC2N, TCF7, TCN1, TCP11L2, TDRD9, TDRP, TEAD3, TECPR2, TENM1, TENT5C, TESMIN, TESPA1, TEX2, TFDP1, TFF3, TFPI, TG, TGFA, TGFB1I1, TGFBI, TGFBR3, TGM2, THBS1, THEMIS, TICRR, TIFAB, TIGIT, TIMP1, TIMP3, TIMP4, TIPE3, TJP3, TK1, TLCD4, TLE2, TLR2, TLR3, TLR5, TLR7, TM4SF19, TMC5, TMCC2, TMED8, TMEM119, TMEM158, TMEM204, TMEM229B, TMEM253, TMEM255A, TMEM268, TMEM38A, TMEM40, TMEM45A, TMEM51, TMEM52B, TMEM54, TMEM86A, TMEM88, TMEM92, TMIGD3, TMOD1, TMT1B, TMX4, TNFAIP6, TNFRSF25, TNNT1, TOP2A, TP53I11, TP53I3, TP73, TPM1, TPPP3, TPRG1, TPST1, TPX2, TRABD2A, TRAF5, TREML1, TRHDE, TRIB2, TRIM10, TRIM58, TRIM9, TRIP13, TRIQK, TRPM2, TRPM6, TSC22D3, TSEN54, TSPAN2, TSPAN9, TSPO, TSPO2, TTC16, TTC21A, TTC24, TTC39B, TTC7B, TTK, TTYH2, TUBA4A, TUBB1, TWIST2, TXN, TYMS, UBAP1, UBASH3A, UBB, UBE2C, UBE2J1, UBTD1, UBXN6, UCHL1, UGCG, UHRF1, ULK1, UPB1, UPP1, USP18, VEGFC, VEPH1, VNN1, VNN2, VSIG1, VSIG10, VSIG4, VSTM1, VWF, WASF1, WASF3, WDFY3, WFDC1, WIPI1, WNT5B, WNT7A, XAF1, XCL2, XK, YBX3, YOD1, YPEL4, YWHAH, ZAP70, ZBTB16, ZDHHC14, ZDHHC19, ZFYVE28, ZNF281, ZNF287, ZNF365, ZNF385D, ZNF469, ZNF483, ZNF540, ZNF600, ZNF608, ZNF618, ZNF683, ZNF703, ZNF793, ZNF831, ZSWIM5, ZWINT
